Source: Rummagene, which extracts columns of genes from supplementary tables. Genes are given as human symbols even where the study used another organism, and not in the table's order.

Genes (770): ABL1, ACAD9, ACVR1B, ACVR1C, ACVR2A, AFDN, AGK, AKT1, AKT2, AKT3, ALK, ALKBH2, ALKBH3, AMER1, AMH, AMMECR1L, ANGPT1, APC, APH1B, AR, ARID1A, ARID1B, ARID2, ARMH3, ARNT2, ASXL1, ATM, ATR, ATRX, AXIN1, AXIN2, B2M, BAD, BAIAP3, BAMBI, BAP1, BAX, BCL2, BCL2A1, BCL2L1, BCOR, BDNF, BID, BIRC3, BIRC7, BMP2, BMP4, BMP5, BMP6, BMP7, BMP8A, BMPR1B, BNIP3, BRAF, BRCA1, BRCA2, BRIP1, CACNA1C, CACNA1D, CACNA1E, CACNA1G, CACNA1H, CACNA2D1, CACNA2D2, CACNA2D3, CACNA2D4, CACNB2, CACNB3, CACNB4, CACNG1, CACNG4, CACNG6, CALML3, CALML5, CALML6, CAMK2B, CAPN2, CARD11, CASP10, CASP12, CASP3, CASP7, CASP8, CASP9, CBL, CBLC, CC2D1B, CCNA1, CCNA2, CCNB1, CCNB3, CCND1, CCND2, CCND3, CCNE1, CCNE2, CCNO, CCR7, CD14, CD19, CD40, CDC14A, CDC14B, CDC25A, CDC25B, CDC25C, CDC6, CDC7, CDH1, CDK2, CDK4, CDK6, CDKN1A, CDKN1B, CDKN1C, CDKN2A, CDKN2B, CDKN2C, CDKN2D, CEBPA, CEBPE, CHAD, CHEK1, CHEK2, CHUK, CIC, CLCF1, CNOT10, CNOT4, CNTFR, COG7, COL11A1, COL11A2, COL1A1, COL1A2, COL24A1, COL27A1, COL2A1, COL3A1, COL4A3, COL4A4, COL4A5, COL4A6, COL5A1, COL5A2, COL6A6, COMP, CREB3L1, CREB3L3, CREB3L4, CREB5, CREBBP, CRLF2, CSF1R, CSF2, CSF3, CSF3R, CTNNB1, CUL1, CXCL8, CXXC4, CYLD, DAXX, DDB2, DDIT3, DDIT4, DDX50, DHX16, DKK1, DKK2, DKK4, DLL1, DLL3, DLL4, DNAJC14, DNMT1, DNMT3A, DTX1, DTX3, DTX4, DUSP10, DUSP2, DUSP4, DUSP5, DUSP6, DUSP8, E2F1, E2F5, EDC3, EFNA1, EFNA2, EFNA3, EFNA5, EGF, EGFR, EIF2B4, EIF4EBP1, ENDOG, EP300, EPHA2, EPO, EPOR, ERBB2, ERCC2, ERCC3, ERCC6, ETS2, ETV1, ETV4, ETV7, EYA1, EZH2, FAAP24, FANCA, FANCB, FANCC, FANCE, FANCF, FANCG, FANCL, FAS, FASLG, FBXW7, FCF1, FEN1, FGF1, FGF10, FGF11, FGF12, FGF13, FGF14, FGF16, FGF17, FGF18, FGF19, FGF2, FGF20, FGF21, FGF22, FGF23, FGF3, FGF4, FGF5, FGF6, FGF7, FGF8, FGF9, FGFR1, FGFR2, FGFR3, FGFR4, FLNA, FLNC, FLT1, FLT3, FN1, FOS, FOSL1, FOXL2, FOXO4, FST, FUBP1, FUT8, FZD10, FZD2, FZD3, FZD7, FZD8, FZD9, GADD45A, GADD45B, GADD45G, GAS1, GATA1, GATA2, GATA3, GDF6, GHR, GLI1, GLI3, GNA11, GNAQ, GNAS, GNG12, GNG4, GNG7, GNGT1, GPATCH3, GPC4, GRB2, GRIA3, GRIN1, GRIN2A, GRIN2B, GSK3B, GTF2H3, GZMB, H2AX, H3-3A, H3-5, H3C10, H3C2, H3C8, HDAC1, HDAC10, HDAC11, HDAC2, HDAC3, HDAC4, HDAC5, HDAC6, HELLS, HES1, HES5, HGF, HHEX, HHIP, HMGA1, HMGA2, HNF1A, HOXA10, HOXA11, HOXA9, HPGD, HRAS, HSP90B1, HSPA1A, HSPA2, HSPA6, HSPB1, IBSP, ID1, ID2, ID4, IDH1, IDH2, IFNA17, IFNA2, IFNA7, IFNG, IGF1, IGF1R, IGFBP3, IKBKB, IKBKG, IL10, IL11, IL11RA, IL12A, IL12B, IL12RB2, IL13, IL13RA2, IL15, IL19, IL1A, IL1B, IL1R1, IL1R2, IL1RAP, IL20RA, IL20RB, IL22RA1, IL22RA2, IL23A, IL23R, IL24, IL2RA, IL2RB, IL3, IL3RA, IL5RA, IL6, IL6R, IL7, IL7R, INHBA, INHBB, IRAK2, IRAK3, IRS1, ITGA2, ITGA3, ITGA6, ITGA7, ITGA8, ITGA9, ITGB3, ITGB4, ITGB6, ITGB7, ITGB8, JAG1, JAG2, JAK1, JAK2, JAK3, JUN, KAT2B, KDM5C, KDM6A, KIT, KITLG, KLF4, KMT2C, KMT2D, KRAS, LAMA1, LAMA3, LAMA5, LAMB3, LAMB4, LAMC2, LAMC3, LAT, LEF1, LEFTY1, LEFTY2, LEP, LEPR, LFNG, LIF, LIFR, LIG4, LRP2, LTBP1, MAD2L2, MAML2, MAP2K1, MAP2K2, MAP2K4, MAP2K6, MAP3K1, MAP3K12, MAP3K13, MAP3K14, MAP3K20, MAP3K5, MAP3K8, MAPK1, MAPK10, MAPK12, MAPK3, MAPK8, MAPK8IP1, MAPK8IP2, MAPK9, MAPT, MCM2, MCM4, MCM5, MCM7, MDC1, MDM2, MECOM, MED12, MEN1, MET, MFNG, MGMT, MLF1, MLH1, MLLT3, MMP3, MMP7, MMP9, MNAT1, MPL, MPO, MRM2, MRPS5, MSH2, MSH6, MTMR14, MTOR, MUTYH, MYB, MYC, MYCN, MYD88, NASP, NBN, NCOR1, NF1, NF2, NFATC1, NFE2L2, NFKB1, NFKBIA, NFKBIZ, NGF, NGFR, NKD1, NODAL, NOG, NOL7, NOS3, NOTCH1, NOTCH2, NOTCH3, NPM1, NPM2, NR4A1, NR4A3, NRAS, NSD1, NSD2, NSD3, NTF3, NTHL1, NTRK1, NTRK2, NUBP1, NUMBL, NUPR1, OSM, PAK3, PAK5, PAX3, PAX5, PAX8, PBRM1, PBX1, PBX3, PCK1, PCNA, PDGFA, PDGFB, PDGFC, PDGFD, PDGFRA, PDGFRB, PGF, PHF6, PIAS1, PIK3CA, PIK3CB, PIK3CD, PIK3CG, PIK3R1, PIK3R2, PIK3R3, PIK3R4, PIK3R5, PIM1, PITX2, PKMYT1, PLA1A, PLA2G10, PLA2G2A, PLA2G3, PLA2G4A, PLA2G4C, PLA2G4E, PLA2G4F, PLA2G5, PLAT, PLAU, PLCB1, PLCB4, PLCE1, PLCG2, PLD1, PML, POLB, POLD1, POLD4, POLE2, POLR2D, POLR2H, POLR2J, PPARG, PPARGC1A, PPP2CB, PPP2R1A, PPP2R2B, PPP2R2C, PPP3CA, PPP3CB, PPP3CC, PPP3R1, PPP3R2, PRDM1, PRKAA2, PRKACA, PRKACB, PRKACG, PRKAR1B, PRKAR2A, PRKAR2B, PRKCA, PRKCB, PRKCG, PRKDC, PRKX, PRL, PRLR, PRMT8, PROM1, PRPF38A, PTCH1, PTCRA, PTEN, PTPN11, PTPN5, PTPRR, PTTG2, RAC1, RAC2, RAC3, RAD21, RAD50, RAD51, RAD52, RAF1, RASA4, RASAL1, RASGRF1, RASGRF2, RASGRP1, RASGRP2, RB1, RBM45, RBX1, RELA, RELN, RET, RFC3, RFC4, RHOA, RIN1, RNF43, RPA3, RPS27A, RPS6KA5, RPS6KA6, RRAS2, RUNX1, RUNX1T1, RXRG, SAP130, SETBP1, SETD2, SF3A3, SF3B1, SFN, SFRP1, SFRP2, SFRP4, SGK2, SHC1, SHC2, SHC3, SHC4, SIN3A, SIRT4, SIX1, SKP1, SKP2, SLC4A1AP, SMAD2, SMAD3, SMAD4, SMAD9, SMARCA4, SMARCB1, SMC1A, SMC1B, SMC3, SMO, SOCS1, SOCS2, SOCS3, SOS1, SOS2, SOST, SOX17, SOX9, SP1, SPOP, SPP1, SPRY1, SPRY2, SPRY4, SRSF2, SSX1, STAG2, STAT1, STAT3, STAT4, STK11, STMN1, SUV39H2, SYK, TBL1XR1, TCF3, TCF7L1, TCL1B, TET2, TFDP1, TGFB1, TGFB2, TGFB3, TGFBR2, THBS1, THBS4, THEM4, TIAM1, TLK2, TLR2, TLR4, TLX1, TMPRSS2, TMUB2, TNC, TNF, TNFAIP3, TNFRSF10A, TNFRSF10B, TNFRSF10C, TNFRSF10D, TNFSF10, TNN, TNR, TP53, TPO, TRAF7, TRIM39, TSC1, TSHR, TSLP, TSPAN7, TTC31, TTK, U2AF1, UBB, UBE2T, USP39, UTY, VEGFA, VEGFC, VEGFD, VHL, VPS33B, WEE1, WIF1, WNT10A, WNT10B, WNT11, WNT16, WNT2, WNT2B, WNT3, WNT4, WNT5A, WNT5B, WNT6, WNT7A, WNT7B, WT1, XPA, XRCC4, ZBTB16, ZBTB32, ZC3H14, ZIC2, ZKSCAN5, ZNF143, ZNF346, ZNF384
Column: oncotarget-07-75307-s002.xlsx-set4_raw_data-Gene_Name; oncotarget-07-75307-s002.xlsx-set4_normalization_data-Gene_Name; oncotarget-07-75307-s002.xlsx-Supplementary_2-Supplementary_Table_2_Cancer-related_target_gene_expression_in_HOTAIR_overexpressing_GIST-T1_cell
Caption: Nano String nCounter Gene Expression Assay to additional pathway analysis (Supplementary table S1 and **S2**)

Paper: PMC5342742
